Paper: PMC5814248
Source: Rummagene, which extracts columns of genes from supplementary tables. Genes are given as human symbols even where the study used another organism, and not in the table's order.

Column: v1.xml-Table_2-Gene
Genes (5): GRIN2A, GRIN3A, NLGN1, NLGN4X, NRXN3

Column: v1.xml-Table_3-Gene
Genes (6): GRIN1, GRIN2B, GRIN3A, GRIN3B, NLGN1, NRXN1
